Paper: PMC5095006 (part 2 of 2)
Source: Rummagene, which extracts columns of genes from supplementary tables. Genes are given as human symbols even where the study used another organism, and not in the table's order.

Column: oncotarget-07-36366-s007.xlsx-ovary_vs_lymph_1-Unnamed_4
Caption: downstream gene targets in primary ovarian tumor versus peritoneal or lymph node metastases respectively (**Supplementary File S6**)
Genes (1555): NOD2, RAB3GAP1, EHD2, SRSF12, DLX5, CD226, SMO, CCDC134, HNRNPU, CHDH, ITK, NBR1, RBM17, CNOT2, RGS3, GNAS, ADAMTS1, HERC4, SUCLG1, TCF12, TMEM101, ALKBH7, MGA, CAPN12, DGAT1, CALM2, SEMA3G, CIAO2A, MYCBP2, MBNL1, PANK2, DGCR2, KPNA7, ESYT2, CYB5R4, TSPAN3, PALD1, SFRP4, MAP2K5, XYLT2, APBB1IP, PHACTR4, ZNF12, RNF213, ADAM29, WAPL, SLK, ARHGAP21, NBEAL1, FMR1, HOXC8, CLIP4, ACAA1, CRISPLD2, HNRNPK, ODF2L, KCNK15, PDE3A, ONECUT2, ERN1, H1-10, ICMT, ZNF225, LMCD1, PCM1, UBR2, VWF, TOMM70, VRK2, CLASP2, CASQ2, SATB1, WARS1, USP15, SLC25A3, PCBP2, RBBP6, RASSF9, FMNL2, DMWD, RASL11A, LRGUK, ERCC1, ADAMTSL5, FOXN3, BTC, CDCP1, SH3D19, PPP2R2C, IL18, GMNN, DENND5B, SULT1A1, ATP6V1D, SETD2, CLPSL1, MS4A1, PLAAT3, UBE4B, WEE1, TMEM156, PNISR, TACC2, PNRC1, PEX14, TENT5C, NDUFAF3, ATP6V0A2, EPHA3, SH3BGRL2, TRPV2, ZNG1B, CD44, SMUG1, ANAPC13, MMP15, PXDN, ADCY2, INHBA, KCTD13, IRF8, FSTL1, MGAT4B, ZNF292, CAV3, CLPB, GATM, FGFR2, DENND2D, GABRA3, SAA2, LRP1, PTPRE, TPGS1, LSAMP, HBP1, DAB2, HDAC2, CTNNBIP1, ALDH3B1, ITPRIP, FIBP, RIMS3, SFSWAP, SCNN1G, ZSCAN31, VMA21, TNFRSF9, MAGIX, TNS3, NDST1, PHF19, SLC25A23, TMEM39B, GADD45GIP1, KMT5B, TMEM63A, ISLR, RCC1L, SLC35A5, H2BC5, TMPRSS13, ZNF618, CWC15, IFI44L, C1orf115, COPS6, CDCA7L, ESR2, AFDN, RECQL5, JUNB, ZNF396, FSTL3, RP1, YEATS2, SLC35E1, TPP2, SCML1, HNRNPA1L2, DDIT4L, POLE, CNR2, ZNF410, VPS50, PTAFR, ANKRD33B, PLAAT2, SMURF1, BCAR3, RABL2A, DPP4, SERTM1, RBMS1, ATP6V0C, TTN, RORC, ZNF331, SNX19, GPI, TTC22, FBXO32, LRRN4, UBAP2L, CD163, CSF2RB, GCC1, STXBP6, PRKAG2, ARHGAP24, SPRY1, H3-3A, KLHL21, ATP10B, PXK, CENPS, UBE2F, DNAJB1, CEP164, MAB21L1, AKAP13, FOXA3, RECK, ACTR1A, GPATCH11, GSC, CEACAM6, KRI1, CRLF3, YPEL5, BTG3, ST7L, KIF13A, KCNH8, C11orf42, GMFB, TM4SF1, GK, SWSAP1, TCP11L1, ZDHHC24, SEC22B, WASHC4, PHLDA1, DNAJC30, TMEM168, CSKMT, NABP1, COXFA4, DHX40, GTPBP2, HLA-DQA1, YJU2, MAP2K3, ARHGAP35, ARHGAP29, CDC23, LGALS9, PPIP5K2, PBX3, ANKRD9, PRICKLE1, ADRA2C, ARHGEF7, CTXN1, KDELR1, DAAM1, FOXC2, OGG1, MTRR, FANCG, TYW2, PGS1, ELMO1, CILP, STAC, ATP2B4, CP, THSD7A, ARGLU1, HUNK, NPIPB12, RABGAP1L, FADS1, LCP2, ARHGEF4, ASPH, FLG, F2RL3, IL6R, GEMIN5, TRIM5, TECR, RALA, ANKH, SORT1, LY86, SCHIP1, KDM3B, PSKH1, GABRP, RBM43, RAP1B, PELI2, MOCS2, SLC44A2, SAMD10, AUTS2, PIKFYVE, EFHC2, FARP1, KLK10, DCLRE1C, ZNF503, REV1, FZD4, SHPRH, MIS18BP1, CYP51A1, TCF7, PDGFA, UACA, DMRTA1, CPLX2, PXN, PNOC, METTL22, ANO5, ANKRD6, ARHGEF17, ZKSCAN2, LRP1B, FXR1, TLN2, TRAF1, HSPA8, SLC26A2, NR4A3, MYO9A, HSD17B4, YAP1, SLC25A42, DZIP3, MYL12B, PLCG1, MYEF2, BLVRB, EVL, MMP10, ABCC5, CTPS2, EEFSEC, SLC22A3, TEDDM1, HNRNPH3, LSM5, DAPK1, RAC2, NTN1, HOXD8, ABCB9, RPUSD4, MED13L, LMBR1, LRRK2, BTAF1, BTD, CAP1, TMEM187, GPD1, PLXNA2, ARHGEF5, GLRX, NFIL3, TRAF3IP3, SHANK2, HNRNPR, SLC25A36, MAML2, CSTPP1, SCML4, PSMD9, RPRD2, RNF220, EXOG, NSD3, PLXND1, PDE11A, MPC2, CEP44, CLEC7A, TIGIT, NCKAP1L, ACADS, IRF9, SYNDIG1, USP4, TMBIM6, RAF1, MTCL2, IKZF1, MED17, ANAPC5, CHKA, RAC1, RNF34, LRRC1, CRAT, LYPD1, ZER1, PHF24, PITPNM3, OXNAD1, FUT2, SENP6, PUDP, BLK, CLK3, MARK2, RHBDD1, IMMP2L, PRRX1, KIDINS220, ZNF580, DES, CSTF1, RFX2, TMX1, ZNF337, MRTFB, DSC2, CAT, KRT75, GPRC5B, RSRP1, IP6K2, EGLN3, CD47, CSRNP1, XPO6, GLRX5, THSD4, HNRNPD, FXYD2, RERE, YLPM1, PIK3IP1, CCNO, TSEN54, SULF2, NUP62, ESM1, PLCB3, FLI1, ZC3HC1, CUX2, USP19, ZNF780B, PIGN, LIMCH1, POU2F2, MEIS2, SNX29, GBP1, C17orf75, USP32, FAM120AOS, SFXN5, NKTR, DMAC2, DTD2, RTF2, TCFL5, UCP2, MICAL3, IQCE, NASP, KRT6B, SMTN, AQR, TTLL3, PPARA, H1-2, ENDOD1, GTF3A, PHTF1, CD80, GTPBP6, MAP4K4, NAGK, PGAM1, NT5C2, CRY2, NOL9, HLF, DYRK2, LOXL2, SLC19A3, PPP4R3B, OGFR, CFAP69, CACNB1, UBE2H, ADAT1, CMYA5, SCML2, SBF2, MAN2A1, CC2D2A, COQ9, KAT7, ZNF567, PHACTR3, PIK3C3, AMN, MAP2, FLT1, RAI2, CLINT1, DDX5, H2BC13, GOLM2, XK, SELL, H3C11, FCMR, SP100, NAP1L5, RBPMS, PNMA8A, KTN1, CTSB, ARSK, CFTR, LAMA4, SIGLEC8, MARVELD3, CACHD1, GEN1, TWF2, TAPBPL, KLHL9, SGSH, POU5F2, ZNF610, ODF2, SPDYE2, FAM3B, CRACDL, CHST7, FLNA, PCDHA5, H2AC11, MMRN2, SYBU, POLD3, NRK, ATP9A, SND1, ABCA6, CYP3A7, NBPF10, TUFT1, SPIRE2, ARFGAP2, LEF1, MUC1, RAB39B, SLC25A22, RMDN1, PDLIM3, DDB1, RTN1, EPHA7, FAM124A, RBP1, HELZ2, FJX1, EPHB4, SIL1, LYPD2, KCNK12, ST6GALNAC5, COL4A3, IQGAP1, CNOT12, TACR1, UTRN, RAD23B, PATJ, TMEM35A, SLC22A15, ACTN4, AK2, LRRC8D, SOX13, MRPL21, NECAB3, IGF1, SLC36A4, STK40, PIPOX, RNF214, AKAP17A, SPART, COPA, MMP9, FASTK, CORO1C, DHX15, IL4R, ACACB, BPTF, SEMA3D, TIMCC, RRAGC, ATOX1, CEP104, RASGRP3, FAAP100, SDCBP2, RNF150, ZDHHC3, ARK2C, HNRNPA1, GBP6, LCP1, SLC2A12, JUN, TTC28, OGFRL1, EPB41L2, ARHGAP1, ST3GAL3, DOK5, BSPRY, SPON1, CXCL2, CLNS1A, GBGT1, NIPSNAP1, CDCA5, PDLIM2, PARK7, COL19A1, TAF2, MARCHF5, ARL5A, CCNI, UFD1, BEST4, TSPAN17, IAH1, MOB3B, VAPA, CAV2, ZFP90, PIK3CA, RHOH, WRNIP1, STK10, TSPOAP1, XYLT1, PHAF1, RHOV, DNAJA1, PTH2R, PCSK7, YEATS4, FNBP1, IQSEC1, ARG2, CCR7, PSIP1, PLAC8, EPS8, SOD3, INTS6, KDM2A, ELMO2, PFKFB3, S100A9, IL12A, TXNL1, PDLIM1, IMPA2, RPL36, SUN1, LTBR, SEH1L, SEC24D, MED11, PNPLA2, RBM33, CCND3, SLC16A10, UBE2E2, PRKCB, LRSAM1, ANGPTL1, LDOC1, KCTD1, PCP4L1, PNP, USP45, RPS6KB1, TMEM108, SETX, THEMIS2, SLC25A12, TMED5, CCDC69, CPTP, PON2, BABAM2, NAP1L1, RAPGEF5, SERAC1, TRMT44, PSMC5, NUDCD3, ITPR1, METTL27, SORBS1, KDSR, ZC3H4, LCK, ZNF155, SKIC3, CAB39, PRMT2IP, RTKN, HPS5, CEP72, ACKR3, RAMP1, H3C12, HABP4, DPYD, CST6, PGM1, ERCC6L2, FBXO6, ASB1, SYVN1, ATP11A, C1QTNF2, BMP2K, H2BC18, CYLD, MARCHF3, STIM1, GJA3, COX16, DBNL, MVB12B, TMEM150A, ITGB8, CTSF, STRA6, CNDP2, LPAR3, ACKR2, UTP11, CCDC9, EIF3B, MARCHF1, ZNF714, LEFTY1, FGF9, SH3YL1, PPP4R2, KCNJ10, RAB40AL, PIGX, TMEM252, QKI, TPM1, MIA3, OBSL1, GIPC2, FGD4, ACAD10, C11orf86, GBP3, SLC5A10, CTNNB1, ZEB2, EPN1, IL10RA, OSBPL8, POR, MAPDA, KHDRBS1, SEL1L3, KLHL3, H3C4, VRK3, KRT4, TRAPPC10, SLC19A1, ARF4, MICAL2, FBXL18, NR2E3, TCEA2, EEF1E1, CYTIP, HNRNPM, FAIM, BTN2A2, LYPLA1, WIPF1, ZNF24, H1-0, MKRN3, LMBR1L, PXYLP1, CPXM1, NCKAP5L, PSME3IP1, DOCK2, FAT2, ZBTB25, ZNF195, LIN7A, CLEC2D, MAU2, SMARCD1, SLC37A1, HP1BP3, COA8, TAFA2, SLC31A2, ZNF235, MAGI1, SEMA6C, H1-3, NRP2, IL12B, SEPTIN2, PCDHA6, VASH2, BMAL1, LRCH3, DOCK5, ZFAT, PCYOX1L, FMN1, SIDT1, UBASH3B, FBLN7, DNASE1, PCF11, PNPLA4, POF1B, DSCAM, KIAA0319L, NR4A1, TTYH2, EXOC4, NEBL, PCSK1, ZDHHC1, SYNE3, CHMP2A, SPINT1, CLIP1, ZNF704, NOL4L, CEPT1, OBSCN, H1-4, PICALM, PTPRG, PLEKHA4, NFKBIZ, TNFAIP6, H2BC26, DIABLO, FNBP1L, NSD1, KLHL7, ETFBKMT, C1orf116, TMEM219, RAB11B, NPNT, COL6A3, EFS, GBA2, MAP3K4, SEPTIN11, LRRC8C, ZNF587, FOXJ3, GALNT4, ARHGAP26, HCCS, KLHL17, RHOQ, PLEKHG4B, RUBCNL, SERPINB5, CDC37L1, MKLN1, PRKAB1, MACIR, MTHFD1, OTULINL, ANKRD45, CCT6A, PCNX3, MGST3, APH1A, CD164, SPTLC3, EGR1, LRRFIP2, ZNF559, ANAPC7, PTGS1, KRT5, TMX3, TMC8, PDK3, UBXN7, TRIP12, ZNF770, CROT, PPFIBP2, OAS3, CPD, CELSR2, INPP4A, PMPCB, FAAP24, NCK1, GLG1, LAMP3, HCLS1, TMEM44, RGS9BP, FIBIN, CCDC93, SEPHS1, CXCR2, ESPN, LTO1, NOB1, MCOLN3, ARHGEF3, CHIT1, SRPK1, UBASH3A, PDCD6IP, PARP11, CCDC89, JRKL, CKMT2, IST1, FAM168B, VMAC, PABPC1, TTC9, PAX5, THOC3, SAP30BP, RNF166, LRRN4CL, DPT, MRPS30, ZNF614, PPP1R14C, TRA2A, ADGRV1, SEPTIN1, KIAA1671, TCHP, DNAAF2, COL9A2, ZFAND5, NSMAF, KRT7, AASDH, CYB5A, BHLHE40, EFHC1, RBM25, LYRM4, GNG2, DHRSX, NPR1, PLOD3, CD22, LRP11, MYBPHL, CHORDC1, GADD45G, MFSD6, CABIN1, FADD, LNPK, NXF1, TMEM165, NONO, IFT46, PKMYT1, TMEM185B, TLK1, UCK2, PHACTR1, LMNA, AP3S2, ALDH5A1, H2BC21, ANKRD22, IGFBP7, ERG, CUL3, GIT2, DIXDC1, TNRC6B, ARSD, SF3B1, ACOXL, TC2N, PRUNE2, COX14, PIK3R5, RBFOX2, SLC35F5, COL4A4, CCDC86, ACP2, MIDEAS, POLR3C, WNT16, TNFRSF13C, GPR137, RNF130, CAPS, TMEM74B, FAM110D, SLC39A3, TAX1BP1, VASP, TSC1, WT1, TMEM154, KANK1, CEACAM5, GRIK5, PNMA8B, PLOD1, NR3C1, EXOSC7, BMP7, GRIA2, NRDE2, DUS1L, SELENOH, EDN2, KPNA1, PARP8, APOBEC3F, RABGGTB, KCNMB4, SEPTIN5, ZC3H12D, EIF2B3, PARVG, GPR39, DRAXIN, PLIN4, ANKRD39, CALCOCO1, ZNF563, HINFP, SESN1, COTL1, GDF3, PTPN12, PRRG1, TMPRSS3, GPR62, MAGEC1, SIGLEC14, RPS6KA6, APOL3, HDAC4, PCDHA10, GAPDH, BARX2, BRD9, NXN, SART1, SPIDR, POU2F3, TNR, MBTPS2, ZNF91, KIAA1210, SHPK, UBE2D3, G0S2, STAR, WDR59, CDC50A, SEC13, PIP5K1A, MEIS1, INTS10, DYNLRB1, MRFAP1, USP46, FBXO21, MX2, HPGD, DCP1A, MSX1, TGM1, CD72, EFCAB13, MLLT1, H2AC25, BCL2, MTHFS, CD6, PARP15, CCDC141, PDE3B, NPAS2, RAPH1, POM121, SMAD2, ADAM28, ZFYVE27, CHGB, MCTP1, MED15, NFIA, MFSD2A, PDCD6, LSG1, MECR, MOCS1, PITPNA, TREM1, FNTA, FRA10AC1, DEPDC1, YJU2B, CLDN3, PRKCE, HID1, DOCK10, LRCH1, SEC22C, LSM7, ULK1, DAZAP2, SLC44A1, PCDH7, TMEM9B, HIP1R, RFTN1, ZBED2, TICAM1, CBS, SDK2, ANXA3, PPA1, S100PBP, FGF14, TNFSF9, NDUFA5, PPP1R12A, KLK11, CHD6, INMT, IGF2R, PIK3C2B, SYNE2, EPAS1, WNT11, DFFA, THNSL2, STAB2, HRG, CAPN8, DLG1, CCDC88C, SGTA, MEAF6, NTN4, MLLT10, SIK3, STRIP1, CCZ1, ZNF451, TESPA1, LTB4R, DRG1, TACC1, KCNJ5, CHD7, CNN2, SGSM1, CX3CL1, WWC1, TXK, ATP5IF1, IL1R1, ZNF266, PIK3CD, PRKCA, AHCYL1, TPO, RTN4RL1, HTRA1, FIS1, H3C1, KCTD10, PRSS8, SIK2, GPAM, MMP7, WIPI1, PXMP4, KCTD3, WDR11, TBL2, ITGB3, SIPA1L3, KLHL28, EIF3A, EMC7, STT3A, MORF4L2, EPHA4, DCAF6, FKBP4, CTSZ, LY9, PDE7A, MTG2, SAXO6, LRATD1, YARS1, RIPOR2, HDLBP, NUMA1, ZNF532, S100A7A, ANKRD13A, RNF175, DGCR6L, CRYBG1, MTA2, RNF121, SACK1A, PCBP3, MFAP5, GRIK3, MSL2, SLC16A6, MTFR1, MPPED2, B3GNT2, CRELD1, PLD5, MAP3K11, SDR42E1, EIF2B2, IDUA, CAST, PTGDR, P2RX7, CYP8B1, CD177, TMED4, TNIP1, PHKB, RTL8A, TRABD2B, PPM1K, RHEB, OSBPL3, PPIE, TNFRSF10C, SUZ12, TMEM243, ABLIM3, KHSRP, DLL4, LRFN5, C7, SNRPA1, CHST6, GGT6, MPHOSPH6, SPRN, INPP4B, SNAI1, SPAG17, BAIAP2L1, TNS1, MSL3, DCDC2, LHFPL2, AP3M1, P2RY2, OR2B2, CWC22, CCL28, CCDC91, RAI1, FOS, NHSL1, SLC15A4, CAMSAP1, COBLL1, STARD7, POTEE, KLK7, UVRAG, H2BC4, RBL2, HMBOX1, PEX3, CUX1, ADGRG2, KDELR2, EPB41L4A, ATL3, HRH2, JMJD4, CLTC, ALDH3B2, PTGIS, EIF2D, ZSCAN18, NFIC, CCT3, SREK1, PDE6D, SLC2A9, TMEM43, ACP3, ZFC3H1, LRRC4, TUB, ADGRE5, CAPRIN1, SLC9A2, GRIN2B, USP48, SLC45A4, CD1C, CXCL13, CAPN1, PPP2CB, PRKCI, R3HCC1, EYS, DPH6, WWTR1, NDP, UBE2E1, NIPAL1, SYTL2, CSRP1, SLC6A6, NGDN, MELTF, HSPB8, ZFP36L1, GALNT5, FCGR2B, CAV1, PTP4A2, EIF4B, EHF, ZNF831, DLK2, PCDHGA5, STPG1, ZNF333, MAK, SMAD4, KLF10, CAPN6, GOSR2, L1TD1, BLNK, LYSMD4, LINGO1, UQCC3, CCL8, PPP1R2, BCAM, ZFHX2, DOCK8, HOXB2, CD53, PRDX3, DPEP3, STRADA, IVNS1ABP, ENTPD1, IFT57, MPZL2, ADGRA2, ANKRD10, GDPD5, FTO, DUSP1, RPS29, APLNR, SMARCA4, ZC3H7A, FH, SPG7, LZTFL1, CYB561D2, SYCP2, SH2D3A, HUS1, ACTR3, DDHD1, TCF4, CD69, HSPA12A, PDLIM7, PLK2, PCSK6, CLEC12A, MAML1, CD33, UXS1, MS4A6A, CTSH, STX18, FGF7, CAMK4, CABLES1, EPN3, PPIL3, KAT5, GSDME, KAT6A, PKHD1, CDK12, SART3, KANK4, ACTA2, TIGD6, AP3B1, CNKSR3, AVPR1A, ANKRD44, KATNBL1, VHL, KDM4B, NDNF, CFH, CNOT7, ZNF548, TNNI1, SMCHD1, ALPG, GSE1, CBLB, JAK3, STK11, TGM2, PAF1, WLS, NCOA2, LRG1, ZMIZ2, NEK11, ZNF853, PES1, ESD, NDRG1, FSCN1, UNC93B1, JMJD7-PLA2G4B, LONP1, GDPD2, TENT2, NUDCD2, TRAF5, CNTRL, EDC3, SAV1, APOL1, KLHDC10, DNAJC13, NADSYN1, SQSTM1, INTS5, RAD9A, FCGR2A, RRM2B, SLC12A4, ZNF20, ANAPC2, ZNF90, ELF3, MAST4, SLC5A5, GSTP1, ANXA5, NFASC, THAP3, ZNF559-ZNF177, SNTA1, NELL1, XYLB, SAFB, STARD4, DCN, CEMIP2, CD46, MECOM, CEP95, ADPGK, SLC35D4, PRKCG, LARP1, BEST1, DEPTOR, ZNF124, BCL11A, TECPR1, UBE3B, MPDZ, CD96, UMPS, PRKCH, ARPC2, VAV3, GCC2, CHCHD6, FYN, IRAK3, LXN, FAAH2, BTK, SLC6A14, TBC1D10B, ZNF692

Column: oncotarget-07-36366-s007.xlsx-ovary_vs_lymph_1-Unnamed_5
Caption: downstream gene targets in primary ovarian tumor versus peritoneal or lymph node metastases respectively (**Supplementary File S6**)
Genes (1546): RHEB, MECR, ODF2L, DEPTOR, UNC93B1, KIAA0319L, H3C4, MKRN3, XK, DFFA, TMED4, ARHGAP21, CAPRIN1, SERPINB5, EXOC4, FIBIN, EIF3B, SOD3, RP1, RALA, EXOG, NPEPL1, SLC35F5, TMEM43, FASTK, MAB21L1, SEC13, MBNL1, MAML2, SRPK1, PNP, SLC25A23, PLAAT2, COL9A2, IFT46, CCNO, OGFRL1, PXK, FBXO21, MICAL2, PALD1, KLHL9, KATNBL1, CACHD1, CCDC86, CD163, CYB5R4, STRA6, METTL22, DLK2, NR2E3, MIA3, LRRC1, CYP3A7, NADSYN1, FGFR2, GATM, PSMD9, ERG, PXMP4, ACACB, ZNF831, FYN, ZNF331, ANKRD6, PTAFR, NDRG1, ZNF12, BTN2A2, PABPC1, ZBED2, POLR3C, ITGB8, PPP1R12A, RAB40AL, EVL, LRP1, KANK4, APH1A, CD80, MYL12B, BLNK, ALPG, PIPOX, CCDC93, KTN1, USP4, CNKSR3, PXN, MFAP5, RAD23B, MECOM, PTGDR, LRGUK, SLC5A10, ZNF714, ARK2C, CRAT, ACAA1, PPP2R2C, PITPNM3, PDLIM7, PCDHA6, MLLT1, WNT11, OSBPL3, ACOXL, PIKFYVE, PGS1, SP100, HNRNPA1, WIPF1, TTN, ATP10B, KCNK12, ITPR1, GLG1, SLC25A42, SGSH, RTN4RL1, COX14, PHF24, AFDN, FARP1, TNFAIP6, HSPA8, APOL1, ZNF24, UBXN7, TOMM70, NCKAP1L, HUS1, KANK1, FBXO32, CAV2, BCAM, RTN1, RNF166, TNFSF9, AHCYL1, CNDP2, RASGRP3, SRSF12, RBM33, GLIS2, ULK1, SLC15A4, MAGEC1, IVNS1ABP, PDGFA, LCK, CCT3, NT5C2, PCSK1, SUN1, IL12A, FH, S100A7A, UBE4B, GPD1, ZC3H7A, MTHFS, PDLIM2, RBBP6, MMRN2, GIPC2, LPAR3, NR4A3, BEST4, SPG7, BPTF, ESPN, NONO, RMDN1, CD44, SMARCA4, SLC12A4, CACNB1, TTLL3, PAX5, ZNF559-ZNF177, MPDZ, TNNI1, ZNF563, KLHL7, MEAF6, PXYLP1, CHST6, ARPC2, BCL11A, UQCC3, HMBOX1, PKHD1, UBASH3A, HCCS, TREM1, HID1, KLHL21, BTC, FAM3B, MAP2, EPB41L2, CD47, WRNIP1, NOD2, CYB5A, TSPAN17, KLHL3, RASSF9, LRRC8D, KLHL28, DOK5, ADGRG2, DIABLO, TPO, LARP1, FOS, PIP5K1A, SACK1A, ACAD10, RAI2, EPB41L4A, ZNF532, GABRP, NTN4, CTSH, CXCL13, ZNF614, CCDC141, PCDHA10, ARHGEF5, ADGRA2, BSPRY, TRA2A, ARHGEF4, CMYA5, SLC19A1, C1orf115, AP3S2, ANKRD39, EHF, HNRNPH3, DGAT1, KRT7, MACIR, CD22, NBR1, APBB1IP, R3HCC1, OSBPL8, GCC1, PLXNA2, WLS, NCOA2, RFX2, SERTM1, ATL3, COX16, JAK3, H1-0, ZNF292, ANXA5, UBASH3B, SATB1, SLC16A6, PLCB3, LRSAM1, ZSCAN18, STARD7, HIP1R, SFSWAP, KAT5, GNG2, TUB, DLG1, UTRN, MED11, DLX5, TECR, DCN, CLINT1, DHRSX, HDAC2, LYPLA1, PDE3A, STAR, ANAPC13, CHD7, TCHP, EGLN3, TACR1, GOSR2, DNAJB1, SOX13, KRI1, PDCD6IP, CD96, ZNF266, COL6A3, LRRK2, DPH6, PHKB, CAT, ARHGEF17, ADAM28, TTYH2, HCLS1, RGS3, PLEKHG4B, CAP1, DIXDC1, EGR1, PLOD3, CTSZ, YPEL5, H1-3, METTL27, LRG1, MELTF, TAX1BP1, SPIDR, NR3C1, HP1BP3, CX3CL1, CSF2RB, MAK, ENTREP2, KLF10, SPRN, HLF, CELSR2, TPGS1, DNAJC13, RTF2, LMCD1, EDN2, TMC8, SPIRE2, RNF214, CWC15, COL19A1, YJU2B, RPS29, CCL28, POU2F2, CUL3, SLC16A10, SAP30BP, FAM124A, ZFYVE27, NOL4L, IQCE, MTA2, GMFB, SORT1, TASOR2, ANKRD9, TYW2, MTFR1, KDSR, CYLD, TENT5C, BMP2K, OR2B2, DUSP1, TTC28, PHF19, SREK1, STRIP1, PES1, MED17, MYCBP2, LRRN4CL, SEMA6C, PLOD1, ATP11A, SLC45A4, CTNNB1, VWF, KCNJ10, NFASC, NECAB3, JMJD7-PLA2G4B, OGFR, MAP4K4, SUCLG1, GAPDH, DAB2, FLNA, CSTF1, YJU2, AMN, VRK2, DOCK10, TGM2, H1-4, BABAM2, UBE3B, MAN2A1, HDLBP, TM4SF1, SCHIP1, SEC24D, NPNT, PXDN, GEMIN5, EFS, CD72, PDCD6, USP45, DOCK8, KDM2A, ZKSCAN2, FNTA, NPR1, KLHDC10, PRSS8, KPNA1, CAST, ANKRD22, FADS1, VRK3, WWC1, HBP1, C11orf86, FAAP24, FMN1, CCL8, PCNX3, FAM120AOS, SART1, ZNF503, LEF1, THSD4, CEACAM6, ZNF704, GPR137, H2BC26, LAMP3, DRAXIN, ZNF155, KCNH8, FADD, GTPBP2, ADGRE5, CAPN12, NUP62, EFCAB13, STK10, OBSL1, FXR1, FCMR, PEX14, THAP3, MCOLN3, PLD5, RNF150, ZC3HC1, SCML4, STARD4, CEACAM5, CRY2, GPR39, ABCC5, SHANK2, CALCOCO1, PPFIBP2, MIS18BP1, KLK7, ALDH3B1, NIPAL1, MMP9, ARHGEF7, NHSL1, CORO1C, CCDC89, GDF3, ZNF124, CBLB, KPNA7, ISLR, SIK3, RAF1, ARHGAP26, DENND5B, NFKBIZ, DBNL, SEH1L, FANCG, LNPK, INPP4B, ZNF610, COQ9, KCTD10, TMEM35A, IGF1, DLL4, HINFP, IL6R, PGM1, MCTP1, UXS1, FIS1, PICALM, MVB12B, TRIP12, ANAPC7, ZNF410, CD164, RAB11B, SIDT1, RNF220, SLC31A2, NOB1, CSRP1, WIPI1, PELI2, ZFHX2, WASHC4, PRRG1, TRMT44, CXCR2, TSPAN3, MRTFB, LCP1, C7, DMRTA1, H3C12, DUS1L, GOLM2, POU5F2, DYRK2, PDE3B, SAMD10, SELENOH, CPLX2, SORBS1, REV1, APOL3, TMEM252, FMNL2, LINGO1, IL1R1, COL4A4, POF1B, PRKCB, ITPRIP, RNF121, LRATD1, DCLRE1C, GPATCH11, CLK3, PHLDA1, CST6, IL12B, ACP3, DEPDC1, CTNNBIP1, JUN, SNAI1, MIDEAS, HELZ2, AP3B1, CDCA7L, SMTN, ENTPD1, CTXN1, LRRC4, L1TD1, PRKAB1, ESYT2, CYP8B1, CNOT2, GK, CPTP, ARHGAP35, COPS6, EPHB4, ONECUT2, H3C11, LYPD2, UBE2F, PHACTR4, ZNF225, DNASE1, PHACTR1, VAPA, PPIP5K2, FCGR2A, VASH2, TCF7, LXN, MPPED2, SLC35D4, NGDN, SEL1L3, RBM43, TCP11L1, EIF4B, CD53, CCT6A, SEMA3D, KLK10, LRRFIP2, H2AC11, MSL3, WEE1, EFHC2, ZDHHC3, FAT2, LRP11, SYNDIG1, ESD, XPO6, IQSEC1, UBAP2L, PLIN4, THEMIS2, H2BC21, GRIA2, PEX3, ADAMTSL5, CAMSAP1, THSD7A, IKZF1, LRRN4, TNFRSF13C, PPP4R3B, PSME3IP1, PLXND1, SLC25A12, TBL2, CAV1, SMUG1, PCP4L1, SGSM1, HNRNPU, TCFL5, UCP2, CAPN1, BEST1, IMMP2L, HOXC8, DCAF6, FAM168B, RECK, MAP3K4, TMEM9B, H1-10, MOCS2, INHBA, ZC3H12D, ITK, FGD4, ADRA2C, PRKCE, SLC22A15, RABGAP1L, UACA, CYTIP, C17orf75, EPN3, PALM2AKAP2, CEPT1, FGF7, CCNI, P2RX7, SLC36A4, CEP44, APLNR, TMEM219, TAF2, SPAG17, TRAPPC10, USP15, CLEC12A, LYPD1, PLK2, KHDRBS1, SLC44A1, PCM1, PTPRE, RTKN, TNS3, GGT6, ELF3, NIPSNAP1, TMEM63A, ZMYND8, LIMCH1, IST1, NRP2, SCML1, GALNT5, LTBR, MSX1, TNR, CABLES1, NCK1, NBEAL1, ARHGAP29, SYVN1, NDUFAF3, KCTD13, CRLF3, BTAF1, DDHD1, SEC22C, VHL, POLE, CDC37L1, LONP1, HNRNPK, HDAC4, IGFBP7, NDP, FOXJ3, SH3BGRL2, LDOC1, PNPLA4, MAP3K11, TIGD6, XYLT1, CCR7, MOB3B, ACTR3, TACC1, EFHC1, GLRX, PCSK7, ZNF91, STK40, PLEKHA4, SETD2, NUDCD3, DSC2, H2BC13, ACKR2, CRISPLD2, ARGLU1, LSM7, RBM25, PTH2R, TTC9, PIK3CA, PRICKLE1, SMO, COL4A3, SNRPA1, SCNN1G, CAPN6, ZNF580, ZEB2, RPS6KA6, TMEM156, PIK3IP1, KLK11, NELL1, ARHGAP1, TMEM150A, LYSMD4, UBE2E1, UBR2, FNBP1L, EEF1E1, FAAP100, CDCP1, PIK3C3, BRD9, MBTPS2, PPP1R2, VAV3, TMBIM6, LRRC8C, DOCK5, CRACDL, PDE7A, PKMYT1, DYNLRB1, NSMAF, ODF2, TRAF1, USP48, CILP, SNX29, CNOT7, CD6, RAC2, RERE, CCDC69, CNR2, CLPSL1, SLC35A5, TMX3, CAPN8, YEATS4, COA8, RECQL5, BHLHE40, ASPH, C11orf42, FMR1, FBLN7, CTPS2, PRKCA, ADPGK, ADAMTS1, PARVG, PBX3, NAP1L1, KIDINS220, FXYD2, SERAC1, DNAJC30, HLA-DOA, RASL11A, ERCC1, RBP1, PIGN, DSCAM, DMAC2, FTO, PPIL3, ATP2B4, SLC5A5, DGCR6L, THOC3, CEP164, BTK, TMEM154, P2RY2, SNTA1, UBE2E2, CEP104, OAS3, YAP1, MYEF2, CTSF, KDELR2, FOXN3, KCNMB4, ZNF20, UBE2D3, SPINT1, GDPD5, GSDME, RGS9BP, C1QTNF2, PNMA8B, CNOT12, SLC25A3, TBC1D10B, RAD9A, DCP1A, CFH, PUDP, SMURF1, RHOQ, MS4A1, HSD17B4, ST7L, TMEM39B, ARHGAP24, RAPH1, LY86, EPS8, RRAGC, QKI, SLC6A6, COBLL1, ERCC6L2, CKB, MYBPHL, TMEM168, CLNS1A, EIF3A, SPON1, PATJ, GPR62, EMC7, SNX19, ZER1, HOXD8, ZNF333, IRAK3, RBPMS, TSC1, RNF34, PHACTR3, RPUSD4, SIL1, HSPA12A, PRKCG, RSRP1, NEBL, SYBU, RCC1L, FJX1, SDCBP2, MEIS1, MGAT4B, MTG2, MPZL2, SFXN5, PDK3, NEK11, RAB1B, RBM17, SWSAP1, WNT16, DNAAF2, CEP72, TXK, ZSCAN31, VMAC, LAMA4, GADD45G, NXN, ANXA3, CDC23, FOXA3, FSCN1, HLA-DQA1, NTN1, SEPHS1, TIMCC, RIPOR2, LRFN5, AQR, PCBP2, APOBEC3F, PGAM1, PFKFB3, MAPDA, TUFT1, CLEC7A, CSRNP1, GTPBP6, RFTN1, ARFGAP2, RPL36, DAAM1, PCDHGA5, PRDX3, ZFP36L1, NOL9, UTP11, CAPS, FCGR2B, DHX40, PARP11, RPS6KB1, INPP4A, KDM4B, KCTD3, FLG, NCKAP5L, HDAC3, MAGI1, PNMA8A, SAA2, CLASP2, ASB1, SETX, USP46, H1-2, DPEP3, RAMP1, SART3, PRKCI, AVPR1A, USP32, KDELR1, RBMS1, KIAA1671, KRT5, SLC39A3, SLC25A22, SH3D19, GSE1, INTS6, FLT1, CIAO2A, WDR59, TMX1, ZNF235, LGALS9, ALDH3B2, MED13L, BLK, PNPLA2, NXF1, RIMS3, ZC3H4, ZDHHC1, GMNN, HRG, ALDH5A1, KCNK15, CD177, HPGD, TWF2, PSIP1, CD33, IFI44L, KIF13A, NABP1, GABRA3, TAPBPL, NASP, CHDH, TCF12, SCML2, POU2F3, ACTA2, TMEM243, ANO5, ATP6V1D, FAM110D, VASP, PTPN12, STK11, FBXO6, STAC, HOXB2, MMP10, STAB2, ACTR1A, NRK, ADGRV1, NR4A1, TRIM5, MARK2, HPS5, GBP1, PPP4R2, CWC22, SMAD2, COPA, ZNF770, MFSD2A, SYCP2, LSAMP, F2RL3, ATOX1, SND1, SENP6, ZFC3H1, ZNG1B, DDB1, PNOC, DOCK2, ANKRD13A, ANKRD10, XYLT2, MMP15, NDNF, CTSB, SLC26A2, LRP1B, KDM3B, EXOSC7, RHOV, NFIA, RTL8A, CHKA, IGF2R, SMCHD1, FKBP4, WDR11, CCDC88C, DAZAP2, PCDH7, TTC22, RAP1B, TMPRSS3, IDUA, RHOH, BAIAP2L1, SULF2, PSKH1, VPS50, TMEM108, VMA21, SLC44A2, IL18, DRG1, LY9, PRUNE2, XYLB, ST3GAL3, AASDH, IAH1, CYB561D2, PRMT2IP, PMPCB, AKAP17A, ABCB9, CHCHD6, CNTRL, YLPM1, ELMO2, HRH2, CASQ2, ENDOD1, ZFP90, CLDN3, MAST4, PCSK6, SLC2A12, PLAC8, RNF175, WT1, SLC9A2, ABCA6, TMEM44, G0S2, PTP4A2, JMJD4, RBFOX2, COTL1, MPC2, FUT2, STXBP6, SEC22B, SELL, H3C1, IP6K2, TACC2, MAML1, GALNT4, SLC35E1, MMP7, PANK2, ZNF451, CHST7, UMPS, PPP2CB, AK2, ZNF195, RAC1, CHD6, CPD, DPT, ANAPC5, MEIS2, TNFRSF10C, GDPD2, DNAJA1, DDX5, CHGB, BMP7, TMEM101, SIGLEC8, RUBCNL, INMT, SF3B1, PITPNA, WWTR1, KRT75, RORC, PDLIM1, PPM1K, PRKAG2, INTS5, SKIC3, TECPR1, SPRY1, PIK3C2B, KIAA1210, UVRAG, ST6GALNAC5, TNFRSF9, HNRNPA1L2, TNIP1, GRIK3, MTRR, MX2, CCND3, PNISR, MRFAP1, PDE11A, IL4R, GPAM, LZTFL1, TPP2, TMED5, PPA1, PCDHA5, TXNL1, DES, SPART, PRKCH, GNAS, LRCH1, SIK2, GJA3, NRDE2, GRIN2B, POR, ELMO1, ANGPTL1, SMAD4, TLN2, CLPB, CLIP1, LMNA, KLHL17, TRAF3IP3, PRRX1, FIBP, LTO1, H2BC5, WAPL, MAP2K3, CFTR, FRA10AC1, TRAF5, IRF9, GSC, DCDC2, SAXO6, DMWD, CFAP69, KMT5B, SLC25A36, UCK2, ETFBKMT, EHD2, BTD, MYO9A, ICMT, MICAL3, TMEM165, SUZ12, DENND2D, TMEM74B, PHTF1, ACP2, BTG3, SHPRH, IFT57, TCEA2, CRELD1, TRABD2B, SLC2A9, B3GNT2, ZNF396, EIF2B2, TC2N, FSTL3, ATP9A, CLEC2D, ACKR3, DZIP3, TENT2, ARSK, LMBR1L, RAI1, FOXC2, TMPRSS13, BMAL1, HSPB8, PDE6D, TNS1, MTCL2, OBSCN, GPRC5B, GPI, SAFB, GEN1, CAMK4, JRKL, CCDC9, PCBP3, UFD1, MOCS1, DDIT4L, EDC3, NAP1L5, STIM1, FSTL1, DPYD, RAB39B, CLTC, SLC22A3, EPAS1, PHAF1, NSD3, CC2D2A, PLCG1, FAIM, GLRX5, SH3YL1, SGTA, EPN1, ZDHHC24, CSKMT, ZKSCAN8, PPARA, RHBDD1, PARK7, SIPA1L3, S100A9, H2BC18, RNF130, ZNF567, ANAPC2, FLI1, CABIN1, ADAM29, CROT, TCF4, SLK, DGCR2, WARS1, CPXM1, STX18, TMEM185B, HNRNPM, LSM5, PTPRG, GIT2, POLD3, MAGIX, DAPK1, TMEM187, UBE2H, BCL2, LEFTY1, MAP2K5, BCAR3, NUMA1, JUNB, ARHGEF3, HNRNPR, SH2D3A, BARX2, TAFA2, MPHOSPH6, CCDC134, DHX15, PARP8, ITGB3, H2AC25, SIGLEC14, RAPGEF5, CDK12, PDLIM3, ALKBH7, TSEN54, NDST1, FGF14, MFSD6, KAT6A, ZNF618, ZFAT, YARS1, CAB39, RNF213, IL10RA, FAAH2, CAV3, TICAM1, GBA2, PARP15, ZNF548, EEFSEC, TIGIT, USP19, CEMIP2, KRT6B, EYS, BLVRB, SAV1, TEDDM1, PPP1R14C, KCNJ5, MGA, PPIE, IQGAP1, OGG1, ADAT1, SPTLC3, GTF3A, IRF8, LSG1, SYNE3, NKTR, KHSRP, IMPA2, KCTD1, ZNF692, LRCH3, CHMP2A, LYRM4, HNRNPD, SMARCD1, THNSL2, CHIT1, MED15, ARL5A, RAB3GAP1, ZNF780B, TPM1, NFIC, GBGT1, ZNF337, ESM1, PLAAT3, PNRC1, MTHFD1, NDUFA5, GRIK5, CCDC91, SQSTM1, CD69, PCYOX1L, GSTP1, TRPV2, ANKRD45, NAGK, ARSD, ZFAND5, ATP5IF1, FBXL18, AP3M1, PIK3CD, COXFA4, CXCL2, FGF9, SHPK, RABL2A, STT3A, PTGIS, MRPS30, OXNAD1, ZNF90, RBL2, RABGGTB, MRPL21, MS4A6A, HERC4, MGST3, PON2, MLLT10, CEP95, CLIP4, SFRP4, ANKH, ESR2, PCF11, HUNK, MARVELD3, ANKRD33B, EPHA7, CD1C, HTRA1, SDK2, SDR42E1, STPG1, AUTS2, ATP6V0A2, SLC19A3, SBF2, CNN2, SEMA3G, SYNE2, SLC6A14, MUC1, LCP2, EIF2B3, NSD1, TESPA1, YEATS2, CUX1, EPHA3, GBP6, ZNF853, DTD2, TSPOAP1, LTB4R, SLC37A1, ACADS, LHFPL2, CSTPP1, LIN7A, HABP4, ZNF559, PIGX, EIF2D, LOXL2, PTGS1, EPHA4, ANKRD44, ABLIM3, CUX2, FNBP1, FZD4, PAF1, ZBTB25, TNRC6B, C1orf116, PSMC5, SESN1, NPAS2, MORF4L2, OTULINL, CP, MKLN1, MAU2, CHORDC1, ARG2, DPP4, GBP3, ERN1, CKMT2, CDC50A, MSL2, TLK1, ADCY2, ZMIZ2, SULT1A1, GCC2, CD46, NFIL3, KRT4, S100PBP, CDCA5, SYTL2, GADD45GIP1, TGM1, ACTN4, KAT7, RRM2B, AKAP13, CD226, RPRD2, INTS10, NUDCD2, LMBR1, STRADA, ARF4, CYP51A1, ATP6V0C, PIK3R5
